Paper: PMC11615168
Source: Rummagene, which extracts columns of genes from supplementary tables. Genes are given as human symbols even where the study used another organism, and not in the table's order.

Column: 12672_2024_1645_MOESM2_ESM.docx-1-name
Genes (46): GAS2L1, AGTR1, MME, GDF7, FAM149A, CYP4F8, SERPINI1, COL15A1, CYP2J2, LUM, PSD3, ADD3, EWSR1, SF1, EFEMP1, SPARCL1, COL3A1, SMC3, PDGFRA, SOS1, DCN, SYNCRIP, ID2, SLC5A1, CXCL12, THSD7A, INSM1, C7, SLC15A2, COL6A3, NRP1, LMO3, PLA2G2A, SERPINA3, COL13A1, ALOX15B, SRSF6, RANBP2, CFD, DHX9, FBLN1, BICD1, A2M, SPOCK1, ITGBL1, MARCKS
